Paper: PMC11383167
Source: Rummagene, which extracts columns of genes from supplementary tables. Genes are given as human symbols even where the study used another organism, and not in the table's order.

Column: jciinsight-9-178456-s218.pdf-9-Gene; jciinsight-9-178456-s218.pdf-13-Gene_Name
Genes (29): BCL2L1 CD274 CXCL10 DDX60 GBP1 HERC5 HERC6 IDO1 IFI27 IFI44 IFI44L IFI6 IFIT1 IFIT2 IFIT3 IFIT5 IFNA2 ISG15 LAMP3 LY6E MX1 OAS1 OAS2 OAS3 OASL PLSCR1 RSAD2 RTP4 SAMD9

Column: jciinsight-9-178456-s218.pdf-11-Gene
Genes (28): BCL2L1 CD274 CXCL10 DDX60 GBP1 HERC5 HERC6 IDO1 IFI27 IFI44 IFI44L IFI6 IFIT1 IFIT2 IFIT3 IFIT5 IFNA2 ISG15 LAMP3 LY6E MX1 OAS1 OAS2 OAS3 OASL PLSCR1 RSAD2 RTP4

Column: jciinsight-9-178456-s218.pdf-12-SOCS1
Genes (6): ALAS1 HPRT1 SIGLEC1 TBP TUBB USP18

Column: jciinsight-9-178456-s218.pdf-14-SOCS1
Genes (5): ALAS1 HPRT1 TBP TUBB USP18
